Source: Rummagene, which extracts columns of genes from supplementary tables. Genes are given as human symbols even where the study used another organism, and not in the table's order.

Genes (8): DLAT, DLD, FDX1, GLS, LIPT1, MTF1, PDHA1, PDHB
Column: Table2.xlsx-Sheet1-Unnamed_1
Caption: Click here for additional data file

Paper: PMC9999016
